Paper: PMC13614184
Gene lists read by software from the paper's tables and supplementary files (Rummagene). Names were converted to human gene symbols, whatever the organism studied; row order is not kept.

Column: es6c06919_si_001.pdf-0-S2
Genes (13): RPS24, RPS29, RPS28, RPS5, RPS13, RPS18, RPS15, RPS25, RPS17, RPS27, RPS23, RPS16, RPS20
